Paper: PMC6422382
Gene lists read by software from the paper's tables and supplementary files (Rummagene). Names were converted to human gene symbols, whatever the organism studied; row order is not kept.

Column: koni-08-04-1568813.nxml--Unnamed_1
Caption: induce neoantigen-specific T cells from PBMCs of the HNSCC patients (1–3 peptides per patient, **Table 3**)  List of predicted neoepitopes tested with patients’ PBMCGeneBREKRT18FASNEXOC3DHRS7MAGOHBATP2C1IFITM3
Genes (8): IFITM3 EXOC3 KRT18 BABAM2 DHRS7 FASN ATP2C1 MAGOHB
